Source: Rummagene, which extracts columns of genes from supplementary tables. Genes are given as human symbols even where the study used another organism, and not in the table's order.

Genes (6): CREB1, DRD1, DRD2, GAPDH, PRRT2, SHANK2
Column: 41598_2025_Article_14076.nxml-Table_1-Gene

Paper: PMC12325644
